Paper: PMC12110802
Source: Rummagene, which extracts columns of genes from supplementary tables. Genes are given as human symbols even where the study used another organism, and not in the table's order.

Column: genes-16-00488.nxml-Table_1-Gene_Name
Genes (10): ACSBG1, AIF1L, CASQ2, EHHADH, ELOVL4, FABP1, GAPDH, KCNJ6, P2RX6, VILL

Column: genes-16-00488.nxml-Table_3-Organization
Genes (7): ACSBG1, AIF1L, CASQ2, ELOVL4, FABP1, KCNJ6, VILL
